Gene lists read by software from the paper's tables and supplementary files (Rummagene). Names were converted to human gene symbols, whatever the organism studied; row order is not kept.

Genes (19): ARID1A BIRC3 CARD11 CD79A DTX1 FAT4 IKBKB MAP3K14 MYD88 NOTCH1 NOTCH2 PCDH10 SIN3A SPEN SWAP70 TBL1XR1 TNFAIP3 TP53 TRAF3
Column: supp_jem.20120904_JEM_20120904_TableS7.xlsx-Table_VIIs-Unnamed_1
Caption: Supplemental Material

Genes (9): ARID1A BIRC3 CREBBP GPS2 MAP3K14 SPEN TNFAIP3 TP53 TRAF3
Column: supp_jem.20120904_JEM_20120904_TableS8.xlsx-Table_VIIIs-Unnamed_1
Caption: Supplemental Material

Genes (183): ABCC12 ACSL5 ACTG1 ADCY6 ADGRA3 ADIPOR2 AFG3L2 AGTR1 AIFM1 AK4 AKAP4 AMOTL1 APOA4 ARID1A ATR BCL6 BCL7A BIRC3 BRPF1 BRS3 C2CD5 CACNA2D1 CCDC102B CD274 CD58 CDH24 CDH26 CDHR5 CEACAM5 CEP126 CER1 CERS3 CFAP47 CFAP77 CGGBP1 CNTRL COL13A1 COL27A1 COL7A1 CPD CTSH DCDC1 DDX28 DNMT3A DOCK11 DST DTNB DTX1 EDARADD EFHD1 EGR1 EGR2 EP300 EPHA7 FADD FAM180A FAM47B FASTKD4 FAT1 FAT4 FBXO10 FBXO11 FMN1 FNDC5 FNDC9 FREM2 FZD3 GAS2L3 GDNF GJA8 GPR174 GRID2 H2AC11 H2BC12 HGF HPGD IRF4 ITGA10 ITPRID1 KCNH6 KCNJ3 KIF16B KIT KLHL32 KLRD1 KNL1 KRTAP21-1 KRTAP25-1 LMO7 LPA LPAR4 LRP1B LRP6 LRRTM3 MAGEB6 MAP2K1 MARCHF7 MBL2 MCHR2 MCRS1 MEIS2 METTL25 MKRN3 MSL2 MTHFD2L MYBPC1 MYO16 NDFIP1 NOL9 NOTCH2 NUP155 NUP98 OR13C4 OR51B2 OR8H2 OSCP1 P3H1 PCDH10 PCM1 PDE1A PDIA4 PDZD8 PEG3 PLA2G4D PLLP POSTN PRKACB PTPN14 PTPRD PTPRH PTPRK PTPRR RAB5A RAPGEFL1 RBP3 RFX3 ROBO2 RPGRIP1 RREB1 SART3 SBNO1 SDK1 SFTPA2 SIN3A SLC16A4 SLC26A5 SLC35F4 SLC35G5 SLC6A11 SLC9A5 SLITRK2 SMOC2 SORBS1 SORL1 SPATA31D1 SPTB SRP54 SST STAG1 STAG3 SULF1 SWAP70 SYNE1 TACC2 TBL1XR1 TBX22 TCF4 TENM1 TEX15 THOC2 TIGD6 TP53BP2 TRIM37 TRIOBP TRPM6 TRRAP TSHZ1 UPF3B USH2A WAC YLPM1 ZFHX4 ZNFX1
Column: supp_jem.20120904_JEM_20120904_TableS3.xlsx-Table_IIIs-Unnamed_1
Caption: Supplemental Material

Paper: PMC3428941
